Paper: PMC13753672 (part 45 of 61)
Source: Rummagene, which extracts columns of genes from supplementary tables. Genes are given as human symbols even where the study used another organism, and not in the table's order.

Column: PTR-40-6154-s001.xlsx-Sheet1-Unnamed_147
Genes (988): ISM1, TRPV2, SAMD5, CTH, NIPBL, RASA1, TTK, PPP2R3A, ABRACL, KRT13, BIRC5, GLS, CYP11B1, SELENOH, USP1, TAGLN2, FILIP1L, RBBP6, AKAP9, HECTD2, ADAMTS5, LZTFL1, GPX1, MXD3, TRIM36, PYCR1, PWWP3B, PDSS1, PASK, CYB5R1, USP53, SETX, FMR1, SPAG5, MAGI3, TMSB4X, DHFR, KIF18A, SORBS2, PAPPA2, STIL, CSF2, UBA6, CENPM, GBP7, ASPN, KIF23, AKAP5, TPX2, TLR1, CKAP5, FIGNL1, CD46, ATAD5, RTN4RL2, TRAF1, SRSF1, PRELID2, PPP3CA, SLC1A3, ZBTB20, ESCO2, ARRDC4, TPM1, WFDC12, ANKRD1, CDCA5, DUSP8, TRIM33, DSCC1, ERCC6L2, CHPT1, SLK, HVCN1, STK3, SUV39H2, NOG, DIAPH2, PKNOX2, CCDC17, DCUN1D1, POLE, DMKN, ZMAT1, LRRC8B, NEK1, PNN, VPS13A, TAF1D, MTM1, MOSPD2, PROKR1, BDP1, IL1A, FZD4, TMEFF1, CXCL10, FANCD2, E2F8, HLTF, SACS, GPR17, PPIP5K2, TRO, RAB33A, ITIH4, TRIB3, SCN7A, RBM41, CENPE, WWP1, DBT, ARHGAP20, TMTC3, BUB1, GEN1, VEPH1, ARID4B, ESF1, MED13, RNASEL, NDC80, AP1S3, RESF1, EFCAB11, MID1, ZSCAN30, SRM, PGBD1, ERCC6L, PRKG2, RGS8, NRBP2, GRPR, PAPOLB, SPC25, CTPS1, EPHA4, SOCS4, RPS6KA3, FABP5, HYCC2, STAG2, ETAA1, NPNT, RBM25, PPP1R3B, MX2, NDUFAF4, ZFP62, LMNB2, UPF2, NKAIN1, PPP1R12A, PTPRF, BRCC3, LRCH2, ZEB2, DMTF1, SP100, KIF2C, RAD54L, LMBRD2, BRAF, ASPM, COL20A1, VCAN, HAUS6, ACTG2, FANCI, COQ10B, GRIA1, AURKB, ACVR2A, SNAPC3, NEMF, PURA, CHD1, ANKRD37, CKAP2L, ARID5A, PRR11, TYMS, DKC1, S1PR1, PPIL4, DIAPH3, NCAPG, LONP1, PLK4, ONECUT2, RBP2, ROCK1, SLTM, DNAJC2, E2F7, WFDC3, TRIP13, MTFR2, HMMR, PRPF39, ZDHHC21, KIF4A, SORCS1, ANKRD35, GBP2, SHMT2, NME1, TICRR, TM6SF1, ACTA1, HAT1, FANCA, SERPING1, NASP, AARS1, PIBF1, RAPH1, TARS1, SRSF10, FAM169A, RASGRP3, AUNIP, UGGT2, PPP4R3B, USP34, RBMS3, TPI1, CNTLN, RPE, CNTRL, ITIH2, GPBP1, KPNA2, FGFR2, PCLAF, DGKH, JMJD1C, NSL1, SPIB, ADGRG6, NAA15, ADAMTS16, ACSL4, FAM241A, TCEA3, CYCS, ABCB7, TEX9, NPPB, DGKE, WDHD1, LRRC55, KRT7, OSBPL8, MCM6, ID1, RSBN1L, RNPC3, GBP4, RAB27A, PSD3, CACYBP, TTC14, VLDLR, ARID4A, BRCA1, KRIT1, DRP2, DYNC2H1, GMNN, RASL11A, PPA1, ISG15, RADX, THBS1, ATP11B, GGT6, ODC1, EGR2, BRIP1, SMC1A, TRPM7, NRG4, DEPDC1, PAPSS2, PDE2A, MX1, SCAPER, SAP25, SLFN5, ID2, ALDH1L2, OSTN, LMNB1, ALPL, TCF19, HERC6, RAB11FIP2, DDI2, CDCA7, CEP135, ATR, FMOD, DACH2, MARCHF7, FAM199X, CENPW, SH3BGRL, POLA1, EGR3, ANGPTL6, USP18, NUF2, FAR1, LXN, NIN, CDC73, CCDC169, LANCL3, GLMN, UPF3B, SPATA24, RABGGTB, FGF7, WNK3, ARHGAP33, SMC6, GPT2, CLSPN, CCDC186, PAQR3, CENPQ, CCNE1, LAMB3, EXOC5, CENPK, IFIT3, PPEF1, PIF1, PALS1, HEY1, PFKL, SPOPL, HSPA4L, IQGAP3, NUCLEOLIN, SOX11, HSP90AA1, IGF2, NOS2, MCAM, FAM162A, EXO1, RAB27B, ANKLE1, GDPD2, CEP70, AP1S2, DNAH14, KIF11, NECAB3, TASOR2, PTX3, NOL8, ALDH18A1, ABCE1, ID3, SELENOW, SNX13, CCNB2, EPRS1, COL28A1, TACC3, TOPBP1, TEDC1, SH3TC2, CENPS, SPARCL1, SMARCA5, RPS6KB1, ANLN, GADD45G, DONSON, PIPOX, DUT, RAD54B, DCHS2, MELK, RBBP8, YY2, CLU, INTS6L, HMGN5, SYNGR4, SLC18A2, CENPH, CHTF18, CASP4, ZBTB18, SGO1, RB1CC1, PGK1, RPGR, DDAH1, SV2A, MMS22L, ADRA1D, GREM2, SMCHD1, OXR1, NOCT, KIRREL3, NAV2, ADGRE5, TIMELESS, CENPF, RBMS1, GPER1, GDAP1L1, MYO9A, FGF21, P4HA2, KNL1, ATAD2, ANKRD12, PBRM1, CCDC66, C4B, WWC1, NOP58, REV3L, XPO1, ENPP4, MCM5, NEIL3, EEA1, IFI44, AXDND1, NBEAL1, TSPAN2, RBM27, SASS6, LRR1, CHEK1, BMPR2, PDZD8, LARS1, MPP2, NOP56, RANBP2, TPR, LIG4, SMC2, MANEA, KRT15, MSS51, TNFAIP6, FAM135A, NLRP2, CCDC122, RBL1, MYBL2, FNBP1L, CCN1, HGF, PNISR, SAMD9L, YES1, TOP1, MTHFD1L, TAOK1, MEGF9, GADD45B, PALB2, NTRK3, CHST3, UBXN2A, SHCBP1, IFT74, SYNM, TOP2B, HMGB3, MTCP1, GBP6, ECT2, NCOA7, BCAT1, KRT80, KRT19, MGA, DQX1, TAFA5, CENPU, STRBP, MARK1, TSC22D2, UBE2C, FHL1, SLC7A11, RASSF4, FGFR3, CENPC, APC, HSPD1, MAN2A1, PLA2G4C, SH3RF2, CHM, MPHOSPH10, ABCB11, TBC1D32, HNRNPH1, P4HA3, MYL9, SMC3, POLQ, CCNC, RRM2, CEP83, PDE1C, KLHL28, SANBR, FOXM1, EME1, CCDC82, LSMEM2, BRWD3, DZIP3, CALCRL, CREB5, AHR, PLSCR2, MCM3, EIF2S2, RGS11, NPAS4, ARHGAP5, PDK1, CCNA2, ATP11C, LRRCC1, ZAN, SFPQ, ACTA2, ADAMTS1, EIF5B, INHBA, RPGRIP1L, CACHD1, WASHC4, ODR4, MATR3, FOS, STC1, CDHR1, KNTC1, SLC16A3, ZUP1, UHRF1, TMEM184C, KCNAB3, CCDC18, UNG, FAM135B, CDCA3, G2E3, ATP13A3, SPDL1, PALM3, GDA, PAK3, ATP1B2, SLC25A40, TK1, DPF1, SP4, RP2, LCP1, PHF20L1, ERO1A, NPAT, BLM, SSB, IGSF6, IDI2, CKAP2, GREM1, ETNK1, ATP2A3, DENND2D, CLOCK, THOC2, RGS2, PRC1, APLN, FCHO2, BATF3, ORM2, CYP51A1, MCM8, NCAPG2, NHS, EIF3A, SMC5, PDE1A, ZCCHC7, RSAD2, HPF1, FSBP, CEP290, UVSSA, ZGRF1, CHRD, ASF1B, SYCP1, PRPF40A, CEP170, CEP112, SLAMF8, MCM7, TNC, HOMER1, MCM4, DUSP14, MND1, LUC7L3, CIART, SPATA1, MBNL2, MYSM1, JAG1, SOCS2, FBXO48, LIMS2, HK2, IKZF2, MCM10, CATSPERD, ANKRD49, ZWILCH, KLF8, SEMA3C, NCALD, OGN, PGGT1B, SPC24, CFAP69, SLC7A1, LIG1, FMN1, PSPH, IGIP, GCC2, SWT1, KIF14, DBF4, TMF1, MIF, CALML4, MBNL1, F5, F8, LRP2BP, STYX, TMEM45A, SHANK2, KLK10, MKI67, CD2AP, GINS1, SUSD2, IPO7, LCORL, ESCO1, MAP9, SELENOT, MTBP, PMS1, CDC6, C1GALT1, CENPI, CARS1, TAF15, PARPBP, ZNF431, PRND, BCLAF3, SLC1A5, IL6, PREX2, SUCO, PRSS22, FGF23, HDX, CEP85L, CCDC74A, CCDC34, CCDC88A, BCL11B, FANCB, PRRG1, NEXN, BCLAF1, PGAM1, DNA2, ESR2, WT1, LUC7L2, MYCBP, TUBB6, ORC1, FANCM, PDS5B, COPS2, SCLT1, SMARCA1, CEP55, CNGA2, KCNK3, H2BC6, CCNE2, CCL20, MPHOSPH8, SLC7A5, TNNI3, CLMN, ESPL1, CDKN3, XK, TASOR, TSGA10, BCL2L15, RBM26, FST, LRRC71, PYGO1, PRP4K, CCDC152, NAALADL1, LDHA, MTHFD2, PNPT1, DDIAS, SUZ12, BOK, CWF19L2, EIF2AK2, RBM39, CDKL5, GPR137C, PRDM9, PTPN13, RO60, PAXBP1, KCNAB1, PLOD2, JRKL, SLC16A6, RND1, ERBIN, SLC25A32, ABCA4, PCF11, TPM4, DEK, STBD1, INPP1, SOAT2, PARM1, PIK3C2A, HELLS, IGF1, CAV2, TMT1B, LYSMD3, TOP2A, PLCB4, NUSAP1, U2SURP, ADCY1, DLGAP5, ORC4, TMEM236, ANKRD26, CAAP1, ACBD5, FBXO5, RRP12, KTN1, ARHGAP11A, MTMR7, GLI1, MAP2K6, SCAI, EHF, NES, POLE2, SEPTIN11, LFNG, PHIP, TAGLN, BOD1L1, TUBB3, RSF1, ARHGAP29, CFAP210, TMED5, CLDN19, SEPTIN7, PCMTD1, PTPN4, FAR2, OMD, GRB14, PPM1E, DNM1L, SEC62, KIF5B, ZFP37, ATRX, STC2, DYNLT3, BAIAP2L1, CEP162, RAD51AP1, SLF1, KRT83, HAUS3, PCNA, SKA1, TUSC1, P2RX3, FNDC1, PLP1, KRT81, BBIP1, ITGA1, IRF5, CREB1, ATG16L2, MIS18BP1, DTL, CHAC1, HMGB2, TMEM255A, PSD4, TGFB2, PPP1R1B, KCNN3, KIF20B, VPS37A, EGR1, SLC24A5, SPIRE1, RMI2, PLEKHA4, BTBD8, RORA, BDNF, TNMD, IL1RN, EDN1, ZFC3H1, DNAJC21, RCC1, CHML, NRM, DCK, ITSN2, HOOK3, BARD1, KIF15, CASP8AP2, ABI3BP, LARP4, UCHL5, RAD51, CHMP4C, SLIT2, MYBL1, ZC3H8, PKMYT1, CYRIB, MASP2, STAC3, ZFX, PSAT1, CRIM1, CACNA2D1, ATF3, PTN, BRCA2, ARMCX4, CBLN3, CDYL, TBC1D31, DHRS9, MCM2, PCM1, DDX60, NFIB, UBE3A, IFIT1, LPAR4, APPL1, LCTL, RBMX, DMXL1, ASNS, PHGDH, MICU3, CDSN, TMEM154, NCAPH, RIF1, TERF1, HIRIP3, CIP2A, ODF2L, REXO2, HIGD1A, GUF1, CSPP1, SGCD, MAD2L1, AIF1L, CDC45, COX6A2, DDX21, PLSCR4, ELOVL6, UBE2V2, PSIP1, BNIP3, RAB39B, CCAR1, TIA1, CCDC112, ZNF292, ACOT2, CEP295, PHF10, KRAS, SMC4, HPS3, RCCD1, TUT4, VGLL3, ARL14EP, PPIG, SENP6, NPR3, LYAR, RECQL4, TMEM161B, ANK2, PBK, FAM228B, LRIF1, ROCK2, UNC13C, RAD50, CDC27, FUBP1, TRIP11, SMARCAD1, ALKBH8, MAP2, TBC1D8B, ZBTB41, DDX10, MYEF2, AZIN1, RAB30, ASCC3, NR4A1, SCOC, DDIT3, TCF4, YTHDC2, KLK14, ZDHHC20, OFD1, ZDHHC2, EMC2, DUSP9, MASTL

Column: PTR-40-6154-s001.xlsx-Sheet1-Unnamed_149
Genes (780): RBP2, GDPD2, ALS2CL, TANK, SLC1A5, CSPP1, SLC7A1, LRIF1, NRM, AK5, ATP1B2, CWF19L2, STC1, PYCR1, KCNN3, ZDHHC21, LRRCC1, PDE8B, PHF20L1, GPR17, ISM1, NOP58, ANKRD12, GBP4, TRPV2, NDC80, DCHS2, ITIH4, GSTT1, CEP55, HMGN5, GRB14, MRAS, HCFC1R1, IGIP, LRR1, IRAG1, TUBA1B, CLU, KIF21B, ZFC3H1, LRRC75B, IKZF2, SORCS1, FMOD, TTK, MASTL, PCMTD1, MSX1, ADAMTS1, CENPK, MMS22L, KLHL28, GPT2, NEIL3, DMKN, GRPR, GBP7, FGFR2, CSF2, CHML, CLMN, CAPS2, OGN, MARCKS, PRC1, MAPK12, BAIAP2L1, KRT19, TINCR, LRCH2, AP1S3, SOAT2, CHEK1, BRCC3, POLE2, MEGF6, RO60, IGF2, MAGI3, CTH, MTM1, CCDC17, ADGRL2, SEMA3C, EIF5B, SLF1, ACVR2A, CCAR1, CEP135, NOS2, DQX1, ADRA1D, VTCN1, E2F8, GAPDH, ALDH1L2, UBE3A, ROCK1, CASP8AP2, EGR1, CNTLN, GPR137C, CRIM1, USP18, ZFPM2, ORM2, LRP2BP, GARIN1A, UBA6, PSPH, CCDC18, AMOTL2, EGLN1, SH3RF2, ESCO1, NR2F2, GARIN1B, PREX2, SLC18A2, CHST3, KLF12, OSTN, PTX3, OXR1, PSAT1, GATA3, RB1CC1, NOG, FABP5, FHL1, RGS11, GAMT, SSB, GLS, CDO1, DEPP1, DACH2, AP1S2, ARHGAP33, RAB39B, UHRF1, FBXO48, STC2, MANEA, SASS6, PLK2, IGF1, CHM, TFAP2A, LRRC55, LRRC4B, TPM4, EEA1, NXPH4, TNMD, MYBL2, KRT15, GBP3, TMEM184A, PPP4R3B, HAS2, GRIA1, NPR3, ZNF431, H4C4, TMEM238, CDC6, ZSCAN30, YES1, HACD1, MIF, HIGD1A, SLFN5, NEMF, TUT4, ANKRD37, ADAMTS5, CLN3, SEMA4G, PAK3, PRSS22, PWWP3B, BCL11B, ANGPTL6, FANCA, NOP56, LSMEM2, ENPP5, PLEKHA4, TUBB3, IGSF9, PDGFRL, SMAD9, CCDC66, DMXL1, MX1, ECSCR, UNG, UGGT2, PLP1, NOTCH3, SLIT2, DENND2D, NFIB, P4HA3, JAG1, CCL20, JRKL, RGS5, CDSN, PRR18, PDLIM1, RAD54B, RBP1, LNX1, ARRDC4, FGF23, BOK, COL28A1, UPK3B, NOD1, RBL1, FNDC1, ATF3, SLC16A6, GPR39, RANBP2, MTHFD2, DGKH, CHN2, MYCL, CLOCK, ACTA2, GJB5, ASPN, SFRP2, ARID5A, POLE, PLXNA4, EPB41L4B, ZBP1, KTN1, MCAM, PFKL, LCORL, TNC, TGFB2, SERPING1, HAUS3, LRRC17, VEPH1, SHROOM3, ATAD2, PAPOLB, HK2, MTMR7, SWT1, DLK1, NPAS4, H1-4, F5, TM6SF1, OSR1, CCNE2, LPAR4, RHBDL1, PRR11, LCTL, PTPN13, PAQR3, CYP51A1, LYRM7, TCF4, MCM5, THOC2, RIPPLY1, CDKL5, ADGRG6, SMARCA1, CEP162, CALML4, PRELID2, ACTA1, PI15, RP2, HERC6, PRSS27, AKAP9, S100A11, RTN4RL2, SUSD2, SHMT2, SMC6, DNM1L, KRT13, SLC35G2, MPP2, TCEA3, EFNA5, SELENOH, PSD4, STBD1, FOXC2, PLK4, ZBTB41, ZAN, HECTD2, EXOC5, FXYD1, PRPF39, AIF1L, ZNF292, ITGA1, KCNMA1, AURKB, SAA2, ADCY1, NCAPG, KNTC1, F8, PRND, NAA15, PNN, ATRX, POLA1, ZBTB18, DYNLT3, FAM162A, SHISA4, S1PR1, HGF, SMC5, DZIP3, NUSAP1, PGGT1B, PDK1, PRRG1, MPHOSPH10, MYO19, CLDN19, EPHA4, PHIP, HOXC13, UVSSA, VPS13A, CCDC82, ID2, POLQ, PROKR1, TTC14, CEP295, NR1D1, CCN1, TASOR, DDAH1, TAFA5, PPP3CA, PHF10, ANPEP, LDHA, PIPOX, CHRD, NUCLEOLIN, PGK1, HDX, ERBIN, RASL11A, HEY1, TMT1B, TUSC1, PPP2R3A, NIPBL, TMED5, PGBD1, CD46, ARL4D, IFIT1, BRAF, RBM25, KLK10, NECAB3, SNAI2, ATP6V1G2, EXO1, ARSJ, G2E3, NOCT, HMMR, GINS1, XAF1, ANKRD26, GYS1, HYCC2, MX2, AHR, YY2, JAK3, ARHGAP5, TG, NEB, ANKLE1, FAR1, MYO9A, P4HA2, CENPM, CIART, CBLN3, REV3L, CD2AP, ORC4, LXN, MTHFD1L, PGAM1, SCLT1, RSAD2, ATP11C, IFT74, WWP1, GDA, ABI3BP, APLN, EIF2S2, RCCD1, LFNG, COL4A4, FBLN5, SH3BGRL, RBMS1, KRT83, SAXO4, EDN1, PTN, RORA, HELLS, HOXD3, EPRS1, TSPYL4, CXCL10, TMEM45A, LAMB3, FAM135B, IQGAP3, MKI67, PCM1, CCNB2, PYGO1, TMTC3, FCHO2, FMN1, TAF9, LLGL2, SAMD9L, FILIP1L, ESCO2, CEP290, SP4, LMOD1, FAM107B, PLA2G4C, CENPF, DLC1, C4B, GDAP1L1, RBBP8, CFAP210, SMC4, PRICKLE1, ATG16L2, PBRM1, PPEF1, ZMAT1, EBF3, ACTG2, NPNT, FMR1, NPPB, SACS, CELF5, CPOX, MUC2, RAB30, ESF1, GLI1, RAB27B, GREM1, CHAC1, STX1B, ID3, TASOR2, IFIT3, PLSCR2, MSS51, ASPM, MAP1B, PLOD2, E2F7, ACOT2, CDKN3, TUBA1C, TMSB10, SKA1, LIMS2, BRWD3, MAN2A1, HSPB6, NCALD, CYP11B1, DBT, MIS18BP1, CRISPLD2, NOL8, ID1, BUB1, CENPE, NBEAL1, MYCBP, SVEP1, KIF20B, DIAPH3, SYCP1, TPM1, LMBRD2, KRT7, PHGDH, BASP1, KLK14, ANKRD1, RASGRP3, KIF18A, CAV1, ROCK2, PTPRF, JUNB, VGLL3, RFX2, GEN1, TPR, NR4A1, RBMS3, TRAF1, SPARCL1, AARS1, ARID4B, SCPEP1, KIF5B, ADAMTSL4, PTPN4, NLRP2, SELENOW, FAM228B, P2RX3, MCM10, DDX60, SPIB, EHF, CNGA2, SMC3, DUSP5, DEK, ERO1A, ITIH2, GADD45B, TAF1D, TSPAN2, LGR4, MROH6, MARK1, STK3, BCL3, NREP, MID1, STX11, TSLP, BNIP3, NUF2, SCAI, ADAMTS6, IL6, BLM, CACYBP, FXYD3, SMC2, NR2F6, IL11, GGT5, EPM2A, ASNS, MBNL2, LCP1, FOXM1, IRF5, FGF21, DRP2, ARHGAP20, DEPDC1, ATP2A3, GREM2, GLIPR1, FUBP1, FHL2, PDE1C, PLCB4, RAD50, FADS3, FGFR3, DLX2, MCUB, FST, RND1, PSIP1, NEXN, PAPSS2, ESR2, CREB5, MPHOSPH8, RGS8, CCDC88A, TK1, HSF2BP, ABCA4, SOX11, GBP6, CLSPN, MUC1, TMSB4X, MYBL1, LRRC8B, RNPC3, WWC1, IL1RN, LDLRAD3, CIP2A, ARHGAP29, PYROXD2, KIF15, GBP2, VDR, RRM2, DPF1, CCDC34, RAPGEF5, CCDC74A, ZCCHC7, STARD10, PKNOX2, NRBP2, PCLAF, PDE1A, KNL1, GPC6, FIGNL1, SLC16A3, GFRA1, RASSF4, DUSP8, CISH, CHMP4C, TAGLN2, CENPQ, FAM107A, DDIAS, GPER1, CATSPERD, TRIP11, SPATA1, CDK3, MYC, KRT80, MASP2, ISG15, DCK, ZGRF1, TAGLN, CDHR1, RGS2, DHRS9, COL20A1, RESF1, TARS1, CEP112, NCAPG2, SOCS2, ATAD5, CTPS1, BOD1L1, PKMYT1, TPI1, BRCA1, BCAT1, SLC1A3, U2SURP, TSC22D2, TOP1, IFI44, COX6A2, PNPT1, SGCD, PRDM9, FOS, VLDLR, GPR176, ANK2, TAF15, TPX2, MEF2B, REXO2, BCLAF3, UBE2C, SORBS2, PARM1, SUV39H2, SEPTIN11, BRCA2, SLC7A5, DSCC1, WT1, TBC1D31, HOOK3, TCF19, IRF7, DUSP14, SYNE4, TBXA2R, SYNM, TUBB6, EPB41, KIF11, DHFR, SHCBP1, DKC1, CCDC122, MYL9, NPY1R, BRIP1, OMD, COL2A1, CYB5R1, RECQL4, RIF1, BTBD8, CCNA2, GCC2, SH3TC2, EMC2, ATOH8, ABRACL, PRRX1, ABCB11, NTRK3, MT-ATP8, WFDC12, SPON1, CDYL, TLR1, ALDH18A1, ADGRE5, NAALADL1, CEP83, RBM41, RBBP6, INHBA, KCNK3, KRT81, ODC1, RBM26, GPX1, PRPF40A, SYNGR4, MCM3, THBS1, TRIB3, PPIG, MAP2K6, TBC1D8B, FAM241A, ZFP36, ZFP62, PAPPA2, FZD4

Column: PTR-40-6154-s001.xlsx-Sheet1-Unnamed_150
Genes (655): ALOXE3, PRDX6, HMGXB3, USP31, CLBA1, IKBKG, MMD, DEPDC7, ALS2CL, ELAVL3, CREBRF, ZXDA, PCDHA9, COA7, SIRT1, APOE, SH2D5, SFN, TMEM198, RHBDL1, NEO1, ARMC9, ZFR2, USH1C, ACOX2, WHAMM, TRIM17, LVRN, MRPS18B, TMEM236, DNASE2, GPD1, CTSA, NRXN2, PITPNM2, SGPL1, CRIP2, FAM174C, GADD45A, GTF2H1, ANGPTL6, MEST, NAGPA, TBC1D17, RALGAPB, HMOX1, HSDL1, KLF11, ANKRD13B, CALR3, TBC1D24, VNN1, ATP8A2, OLFM1, LRRC14B, FBXO32, RAMP3, RENBP, GSTA3, MIGA1, SCG2, COL4A4, DUSP3, FGF17, FRAT2, GPATCH3, SLC39A4, GP1BA, RAB33A, SMG5, BCL7A, ADGRF4, SLCO4A1, TMEM38B, SLC25A37, SHD, EEF1AKMT3, GSTA5, GPLD1, PIM1, TRMT6, VWF, FRRS1, GPCPD1, FGF21, ATM, KCNJ14, CATSPERD, MYH11, CCDC88B, GRK1, SEMA5A, DGKH, MINDY1, CYP27B1, PHOSPHO1, SOX4, UNC13D, GRTP1, GCLM, HS1BP3, LIPE, RAB43, GCH1, SMOX, TMEM179, SLC5A3, SCAMP1, SSTR5, ATF6, SOX8, GTPBP4, AGA, GNPDA1, SLC16A10, MREG, TMC8, RAE1, VPS11, WFS1, LYST, ETS2, SCML4, HSPH1, ERP27, SERP1, EVPL, YJEFN3, GAREM1, ORAI2, ADH1A, PIWIL2, GPN2, METTL13, ADH7, SOAT2, PDCD2L, NQO1, PLB1, NCEH1, ITGB2, SPON1, PLA2G4A, ESAM, NOL9, CTNS, SLC39A6, KCNMA1, SIRAL1, CRY1, MANF, RHBDD1, CRELD2, TUBB4A, VWA1, CFAP161, MFAP3L, CCDC125, PLCB2, GALR2, ATP8B3, COL20A1, LCP1, GDPD1, PTGIR, TIMM10, RASSF6, MATK, FLCN, SRGAP1, LGALS8, PIGW, LYRM9, ESPNL, GCLC, SUMF1, CBR3, OLR1, CLCN7, KANSL2, NPC1, RPUSD2, SLC35B1, ANGPTL4, RMP64, BEND3, P2RX7, TTC7B, OBSCN, USP39, LRRC70, BRME1, TMEM202, SAYSD1, SLC20A1, TCN2, SLC20A2, NEK10, SLC25A33, TMTC4, ZXDC, AFG2A, VAT1, DNHD1, TXNDC11, PDE2A, PAQR3, SERPINB9, GSTM1, GALC, ZC3H8, PRRG4, ABCC2, HMGCS2, SLC66A1, ATF3, DNMT3L, MARCHF10, ORAI1, CGAS, MFSD1, GNL3, NFATC2IP, ATP6V0B, SARM1, DLGAP1, ABI3, FOXN3, IMPG2, CNBD2, DHRS3, COL11A2, ARHGAP27, OSER1, ERO1B, UBXN11, VPS26A, GSTA2, PACC1, IL33R, MMP8, NUDT15, RRP12, ABCG4, SERP2, IL20RB, MTFR1L, ABCB6, SLC40A1, SEPTIN1, NIBAN3, COPRS, RDH13, PLIN2, PARP6, HYOU1, PITPNC1, SLC16A11, PABPC4, KCTD13, SLC16A8, NME6, GBE1, KLHL24, KCNN1, FUT2, VMA12, DNAJB9, NYX, CILK1, ERN1, GPT2, TSPAN2, ARHGAP4, HLF, PTRH1, MMP13, LRRC24, RETREG2, FAM151B, POGK, UBAP1, PCDHGA12, TLCD2, DGAT2, CD300A, CTDP1, OTOA, SLC11A1, MAST1, KLRG2, PTPN22, ALS2, ATP6V1A, AGRP, SPEN, FTL, TRMT61A, RHOF, GRHL1, MTR, TAF6L, FGD3, IGSF9B, FZD3, AIG1, CDK2AP2, NEU1, GPC1, SLC17A5, MMP10, ATP6V1B2, RBM19, ATP2A2, ARFGEF2, CHCHD4, TLR4, C2, TRIB3, AOC1, CHRNB2, SLC35D1, CYSTM1, SLC15A2, RBM38, SCNN1A, RAB20, VPS33A, PLEKHG6, GDAP1L1, PARD6G, ARHGEF6, ABCC1, TBCEL, NCBP1, AOX1, DOK3, ACOT13, IFRD1, SEC31B, EXOC6, OTUD3, TIGAR, TLE1, CERS1, DENND5B, LIN28B, PAPPA, MKRN2OS, FAM89A, ANTXR2, ESYT3, SEC11C, FAM13A, TDRD6, MYO5C, TMTC2, KCTD19, NPHS1, LY96, SLC5A8, ACOT2, HSPA13, SPIRE1, AOPEP, DTX4, GIPC2, LCT, YRDC, ITGA10, LYPD6B, REEP1, RHO, MAFG, CYBRD1, POLN, CHAD, EQTN, GPR179, JADE3, BTBD10, TXNRD1, N4BP2L1, ASXL2, SLC1A2, PRG4, IDUA, VAC14, HAL, AMDHD2, WFDC3, ACSBG1, DNAH10, MEGF11, GSTA1, FER1L5, MTTP, C2CD2L, NOP2, UBE2G2, EFCAB5, DNAJC12, TPP1, RNF183, MAOA, CPT1A, FGFBP1, FAM180A, CASKIN1, NOL4, DDI2, HPGDS, ARHGAP44, IGHMBP2, PTGDS, TSACC, SLC23A3, TMEM91, XPOT, CAGE1, MEP1A, SLC7A11, TOR2A, MEF2B, SQSTM1, AEN, SLC4A7, WDR7, DYRK3, OSTM1, TXNRD2, CLCN3, RNF32, MMP3, DUSP16, SAMD8, GPR137B, HGH1, ADAMTS7, DDX21, GPAT3, B3GALNT2, FLVCR1, PRTG, MFSD6, KLHL21, PLLP, NR5A1, AFG2B, DNAJC27, TARBP1, CSPG5, SFMBT1, PNPLA2, SEZ6L2, MFSD11, EYA1, ALCAM, ACKR2, DCUN1D4, PRR18, BTBD18, LRRC8D, GNG3, AVIL, RPS6KL1, SLC3A2, HSPA1L, IL1A, LRRC8B, ABHD6, UAP1L1, SLC35E3, SLC35H1, ELFN1, RNF225, HOMER3, CCNJ, MDN1, SMCR8, CEBPB, MEX3B, IER3, TRIM66, FNIP2, CARMIL2, SLC5A6, SNX30, CDPF1, PDE4D, PLCXD2, IDE, MCOLN1, ACRBP, TECTA, PDK4, CREG1, UTP20, PWP2, PCGF6, AOC2, TTN, TMT1B, ICA1, PRDM9, EIF2B3, RNF44, RSPH10B, DRC9, SCO2, TRIM63, DPP7, CAT, NLGN3, XDH, GNAL, CDKN2AIP, GALNT7, FOXRED1, TMPPE, FES, EDA2R, MORC3, ESD, PGD, NID1, SLC22A5, SLC10A3, PDZD2, TWNK, NDUFAF4, PRR22, AVL9, CLN8, AMHR2, NR1D2, SERINC4, ACP3, WDR81, MPEG1, MPV17L, STARD5, SUMO3, GRIN3A, CDH24, MSMP, ATP6V1H, ABCC4, SLC48A1, SLC16A6, MCRIP2, JMY, NOL6, TSHZ1, PRR7, BCL2L11, UVRAG, PRMT3, ATP8B4, PCDHGB4, GSTA4, TRIM36, LTBP1, GLA, CSRNP2, BTAF1, GABARAPL1, FBXL22, GRIN3B, CD300LB, PROCR, PGAM2, INTU, SLC27A3, PIKFYVE, MBNL3, WDR75, RNASE1, DHX29, TMA16, GPRIN2, CHRM4, XPC, CYB5A, RHOBTB2, SINHCAF, NOL8, STAC3, PHKG1, ZMYND19, BEND6, GP5, FGFR1, ARHGEF10L, CFAP74, OGDHL, SBK1, THSD1, TNFRSF21, DUSP4, ENTPD5, LIX1, NWD1, ENDOU, GAA, ATP6V1C1, PLET1, TESMIN, HSPA5, SLC1A4, B3GNT6, DND1, FAM169A, CCL25, NAPB, SLC6A9, NHLRC3, NFXL1, ADRA2A, NAT14, MORN1, GPR75, RBM15B, PTGS2, PECAM1, NR1D1, POMGNT2, CDK3, TCTN3, RTN4IP1, RPP14, NEURL3, GDNF, ITGB7, UTP18, SMG9, TOM1, CFAP251, SPNS1, CASZ1, PLCH1, ADGRA3, BDH2, SRXN1, LRRN4CL, DDN, MOSPD1, CMYA5, SLC38A7, RUSC2, UBE3D, SPOCK2, SLC22A23, LGR6, BPGM

Column: PTR-40-6154-s001.xlsx-Sheet1-Unnamed_151
Genes (1470): AP1S2, ROPN1L, PARPBP, ANXA8, THPO, TRABD2B, LGALS1, CAPS2, CAPRIN2, DUSP10, ADAM33, PLEKHG2, MSLN, ADGRE5, NPTXR, RAB27A, ENPP5, FOXO6, PKP1, GREM1, DPF1, TSLP, FDPS, F8, EPOR, FBXO2, DUSP8, KLHL36, SH3BGRL3, XRRA1, PHACTR1, CLU, ZDHHC2, ARPC1B, ABHD1, CAVIN1, TGFBI, SGCD, HLTF, SLA2, LACC1, RASL11B, MBP, RGS10, PARM1, NAPSA, ADAMTS4, ANXA3, COL6A3, LRRCC1, PRSS27, SFMBT2, UBASH3B, MAP3K14, TRAF1, FAT4, SDC3, ABCA9, UBA7, CDKL2, DRP2, SEMA3C, ATOSB, PKIA, KIF11, TACC3, SGSM2, CENPL, PLCD1, TNFRSF18, TNC, SSBP3, PRUNE2, PRELID2, TECR, CDCA2, DOK4, TMEM184A, ADAMTS9, SPP1, RNF150, NPAS4, FHL2, EIF2AK2, PAX8, XKR5, CCDC17, MPHOSPH8, PIEZO2, TRPV1, UBD, TNFAIP8, H2AX, MPST, TESK2, MEDAG, FAM131B, RPGRIP1L, TPM2, PAPPA2, COX20, EPB41L2, IRS1, PDGFRA, RGS16, NPR3, EFCAB3, VEPH1, CCN4, WNT6, NUAK2, KPNA2, NFKBIE, OSR1, NRGN, VPS35, GNB4, TST, SOX9, CRLF1, ARHGAP31, GMNN, CCNF, CYP46A1, CCDC184, INTS6L, LIMS2, PITPNM3, TIMP2, ANXA2, ADAM8, SORCS1, SPATA2L, CPXM1, FXYD5, HIGD1A, FBXO4, AURKB, LBH, RAB7B, IFIT3, ARHGAP5, MOB3A, ARL4D, MAF, BNC1, PTTG1, WNT10B, AHR, EMILIN2, CREB3L1, MGAM, CLDN9, CRIP1, HR, GPC6, ADAMTS14, CDC42EP1, HMGCS1, CCDC122, BGN, CKS2, RTL5, RAB3D, HMMR, TNNI2, PAM, FGFR3, ENDOD1, CAV1, CDHR1, JAK3, TNNT2, BCL9L, GPR39, ARMCX4, TG, NR4A1, MT-ND2, HRH2, NR1D1, S100A7A, HTRA4, SHROOM4, S100A10, TRDMT1, CHPT1, TM4SF1, SLF1, DLK2, ARHGEF39, OXCT1, ZAN, CCNB1, NCAPG, USP18, ZBTB7C, CCL8, CHN2, EPHX2, EHD2, SLC16A4, ETV5, C4B, PSCA, DUSP6, SORBS2, CLDN15, ITGA1, HAGHL, GALE, TRIB2, ARHGEF28, RTP4, ORM2, KANK1, NPY1R, PRSS23, TNMD, SMAD6, PRELID1, SGO1, NPNT, ACAT2, MUC2, CACNA1G, LGALS2, TNFSF13, CLIP4, NHSL1, LMCD1, WNT4, GJA1, CALM3, MCAM, RTL1, KNTC1, FOXS1, KMT5C, SCN7A, ANKRD37, RAB30, FLT1, LLGL2, UNC13C, CD72, LRRC17, ID2, MYLK, TUBD1, SCD5, TIGD3, TPM3, TCP11X2, CLDN2, RASA4, MGP, SMARCA1, OSCP1, CTSH, TCF7L1, KRT7, CSF2, PID1, MSRB1, MCF2L, CDKN2D, PLTP, AXDND1, FLRT3, HSD17B7, TMSB4X, LOXL3, NANOS1, BST1, PI15, LAMA5, KLHDC8A, GNG2, STARD4, IQANK1, SPRY4, STAP2, GATA3, NTN5, PKNOX2, HEY1, GALNT9, AFAP1L2, FAM149A, RASL12, S100A14, STX11, CDCA8, SACK1D, DRAXIN, TSPYL4, CAPN5, SLC1A3, SKIDA1, SEMA3F, PYROXD2, CX3CL1, SELENOP, RIPK3, EHD4, BCO2, CARD10, RAB13, WT1, LBP, KCTD11, SKA1, TBXA2R, SAPCD1, TDRKH, ERBB3, ID1, TGFB1I1, VPS41, PMVK, NR2F6, DEPDC1B, MT-ND4, DISP2, TUBA1C, MCUB, ABCC3, NDRG4, RAB27B, VAMP5, PAK1, MMRN2, DUSP14, INCENP, ADAMTSL4, CDKL5, CCDC152, MMP28, SLC5A9, GSAP, ASS1, CCDC39, TEC, CFAP69, CSRP1, SERPINE2, SCRN1, PIF1, CCDC74A, DNAJC22, CCDC89, OIP5, ARHGAP19, KLF6, WFDC12, TTLL7, FUT7, ITGA11, ULBP1, PTGES3L, CCDC138, PCYT2, CXXC4, PTPRE, FAM13C, MYL6, TBC1D8B, HES1, UBE2C, SSC5D, GPER1, HMGN5, MEGF6, CRISPLD2, OAZ3, CYGB, HSPA12B, ARHGEF15, ADAMTS5, MPP2, CD109, B9D1, BAIAP2L1, TIPE1, HERC3, NYNRIN, HYAL1, PRND, BASP1, IGLON5, ITGA2B, FNDC7, PLAT, RERG, NOD1, PTPN6, NDC80, TRERF1, TUBA1B, OAF, KIF18B, ADAMTSL2, ETV1, KIF2C, NGLY1, GFI1B, CFAP210, DCHS2, SGK1, PLSCR2, CCDC28B, P4HA1, EBF1, HSPB6, COPZ2, MTMR11, P4HA3, ENG, KIF22, RRAD, PDGFRL, FMOD, PSMB9, GPR88, GULP1, BNIP3, KIFC1, CKAP2L, COL6A5, KATNAL2, CMPK2, PDE5A, ANLN, TSPAN9, CAPN6, TIMP3, S100A6, ANXA1, CCDC77, GCHFR, ITIH2, CD44, ACSS2, ADGRG1, CLIC1, ANO1, CDH11, COL17A1, NOL3, CLMP, ARAP1, NCAM1, OTX1, ASAP3, PMEL, LFNG, ECT2, ZDHHC9, LGALS9, ITGBL1, CROCC2, RGS5, STX1B, NEGR1, DPEP2, ARMC2, JPT1, FAM135B, FAM114A1, CDA, PLD2, PLEC, WNK3, DGKI, H2BC4, ETV4, COMP, GP1BB, FZD2, ADAM32, RECK, RAET1E, H2BC18, NIPAL1, CENPP, CISH, DOLPP1, RHOB, SMOC2, ARL6IP5, S100A1, PCYT1B, FST, CLVS1, MARCKS, DOCK1, EML1, TK1, CSE1L, CCL20, KRCC1, MRNIP, BSG, UPK3BL1, BORA, GLDC, FGD2, BAHCC1, SMTN, GPSM3, KIF4A, ZBP1, FAM161A, COXFA4L2, POSTN, TMEM191C, AIF1, GBGT1, KCND1, KRT13, FMN1, KIF15, AQP1, COL4A6, TLCD3B, KLHDC8B, ADAMTS1, ARHGAP29, AP3B2, FHDC1, DGKA, PLA2G4B, ISG20, PIMREG, DLC1, COL6A1, BOK, RNASE10, ATP1B2, AJM1, ATP6V0A4, ARSJ, PRADC1, TBX15, SOHLH2, FOXRED2, CXCL10, TIAM1, MAP1A, GCAT, VTCN1, RBM43, MMUT, HACL1, TYMS, CLYBL, TLR3, SLC2A10, STRN3, ENOX1, MT-ATP8, GPC3, ANKRD35, RACGAP1, IFITM2, SPC25, DYNLL1, KIF18A, TRIL, RASSF2, MVK, MDFI, NFIC, EVA1B, KIF20B, ZNF423, TDRD7, CBLN3, HYLS1, MX2, HACD4, MX1, RADIL, PHYHIPL, TMEM204, CCNE2, SMC2, TNFAIP6, HAUS3, LYPLAL1, PPP1R1B, TTK, FAM107A, OAS2, NAALADL1, LRRC56, ANPEP, CD34, PGAM1, CSRP2, PRRX2, STAT1, SERTAD1, KRT81, KIRREL3, CCNB2, APLN, FHL1, VILL, SP100, PRKCA, KCTD9, CXCL12, SEMA4D, MSRA, LSS, HTRA1, ADD2, PPP1R3B, PTGER4, GBP3, EFNA3, MMACHC, TUBB2A, IL11, RND3, ADAMTS10, DIAPH3, PORCN, TBC1D9, SYN3, NBL1, COL16A1, RBP1, NEXN, SUSD1, PLSCR4, CCSAP, ISLR, H2BC8, NUDT17, SPTBN2, EPB41L4B, MVD, PDP1, SLCO2A1, KIF5A, ARSB, RARRES2, RASSF4, ADAMTS16, TGFB3, MTFR2, DMKN, TLE2, SLC16A3, EZR, KCNK3, MAP2K6, PEG10, CYB561, NTN3, TRIM68, COL1A1, DNM3, MKI67, GAS6, ADAM12, CYP11B1, LAMB3, KRT19, IKZF2, EPHB3, GAS2, KIF23, KIF14, ISM1, MAPK11, TMEM95, LTBP4, TRIM43B, ALDH3B2, LMOD1, CDC25C, KIF20A, TAFA5, COL28A1, KLF8, PHKA2, SUSD2, ADHFE1, EFHC1, TIMP1, ENO3, FBLN1, SERPINA9, G2E3, MAP2, MYADM, BAIAP2, UNC13B, SEMA4B, DHCR7, TMSB10, DBI, ADAMTS15, TREM2, BSN, EPHA4, HEG1, CENPA, PILRA, H1-4, PSD4, ID3, IQGAP3, DDX60, COL5A3, TPI1, S100A4, CPEB1, SDSL, EMC9, LMNB1, JAM2, SV2A, NPPB, HCFC1R1, FKBP1B, IGFBP6, VIM, KLF12, E2F7, E2F8, MT-ND5, HOXA2, TRAF3IP3, SAMD10, HELLS, GNG7, TOR4A, BUB1, PLEKHA2, TMEM45A, SAMD9L, BDKRB1, SMIM3, PIANP, SULT6B1, FZD5, CCDC18, NUF2, PTMS, LRRIQ3, MAGED2, CFB, MT-ND3, MYL9, AACS, ACTA1, FKBP14, NOTCH3, TLR2, PLEKHA4, DRAM1, CENPT, SCN10A, HSPB8, TM6SF1, CDCA5, DNM1, SPARC, PRELP, FCRLB, PCDHGC4, SAMHD1, GAS2L3, NHSL2, JARID2, UPK3B, ARNT2, NTF4, H2BC9, TMEM37, KCNN3, KRT83, DRC2, INPP1, RTL8C, EPHB6, PAPSS2, THY1, DLX1, NFATC2, CARD6, EMP3, TNNT3, ME3, PALM3, GPHA2, DCN, PAQR4, NRM, NAAA, CREB5, TNNT1, PWWP3B, MFAP4, CARNS1, GRPR, ITGB4, UHRF1, CXXC5, SYNM, SMAD9, C3, HOXD4, GJC2, PLEKHN1, DLK1, GAS1, EME1, IL1RN, PDK1, EGR1, KLK6, BRIP1, ADAM23, CAV2, CYP2S1, BIRC5, ARHGAP20, TMEM14A, HSF2BP, MMP9, GAB3, SSC4D, CYB5R3, HDHD3, FAM124A, LIFR, KAZALD1, ARHGAP11A, SDCCAG8, ACSL3, PTPN13, GNGT2, CCN2, GPR173, ABCD1, PFN1, NUDCD1, MFAP5, XPNPEP2, CSDC2, DYSF, GFRA1, GAPDH, OGN, SLC39A13, THBS3, SLC44A1, AHDC1, LCTL, CAMK2A, PRC1, CDH13, OMD, IFITM3, COL5A1, MUC1, PRR11, CYP51A1, C2CD5, THSD7A, ACVRL1, PDZK1IP1, PLK4, PIPOX, ESCO2, TLCD3A, SFRP2, CENPE, ACY3, SHROOM3, NEMP2, CYP7B1, EFCAB7, CDCA3, ASPN, FAM162A, DDAH1, LXN, FOSB, SPIB, ESR2, ARHGAP22, AMOT, LMNA, ACTA2, EFNB1, TUBB4B, EGFL7, TRPM6, IL18, CCDC8, TMPRSS6, SKA3, SH3TC1, SLAMF8, CHST12, SCN2A, BMP1, MRGPRF, FSTL1, FAR1, SNAPC3, GSTT1, COLQ, CD248, TROAP, FXYD3, SSBP4, S1PR3, KNL1, SPOCD1, SULT1A1, FAT2, CDC42EP2, GRHPR, MAB21L1, GBP2, PRICKLE3, STEAP3, MRGPRD, CEACAM1, COL3A1, SPDL1, FBLN5, CDC25B, GGT7, CORO2B, SNAI2, GLT8D2, SENP7, KCNAB3, TRMU, ZBTB16, CHRD, CNGA2, PRCP, HSPG2, TAP1, C3AR1, TRPV2, RBP2, CYFIP2, ARHGAP33, SLC66A3, ASPM, MID1, LRRC55, PPP1R13L, PLP2, MASTL, OLFML2B, NDRG1, UBE2L6, EDNRA, ANKRD55, TRO, ACKR3, SELENOW, TAGLN, CC2D2A, TUBB3, MICAL1, SH3RF2, SPC24, CCDC82, ECM1, KLF2, PFKL, STC1, NAB2, LDHA, SQLE, STARD10, AK5, FOXM1, PLXNA4, HRCT1, ABCG2, MERTK, PTGFRN, SMIM40, C1QTNF5, ADGRD1, LNX1, RTN4RL2, CCND1, TLR6, SMC4, MTIF2, PDE1A, ACTN3, FBLN2, LAMA4, PTX3, DHCR24, CCNA2, PARP16, SLCO3A1, ARHGAP26, CNIH2, FBN1, PRICKLE1, THBS1, CPEB2, UNC45B, MGST3, VCAM1, SLC12A5, PCDH19, FUZ, LRP2BP, PHF19, LRRC75B, ACTG2, YME1L1, GIPC3, CIT, SMCO3, LRR1, ABLIM1, CERS4, SNCG, SFXN4, PDK3, SERPINE1, YDJC, GAMT, CP, ESPL1, LDHB, CD46, PET100, NTRK3, CHRNB1, KCNN4, NEIL3, GGT6, A4GALT, DUSP19, PRSS22, SPRY1, LRP4, SERTAD3, CEP290, H1-3, GPX1, PEAR1, ARHGAP18, PROKR1, CNTLN, STAT2, CCDC88A, HACD2, TLCD1, SYT13, UGDH, RBM20, CPQ, FXYD1, IL15RA, GBP7, DEPDC1, PPM1H, YPEL4, MASP1, TRIM7, ANKRD13D, ARRDC1, CDK1, COL5A2, ORM1, ECSCR, MTSS1, VSIR, MMP17, PPBP, TCF19, CDKN3, SEC16B, SAT2, SH2D3C, PMP22, MAP3K6, PRRX1, SPON2, NCAPH, NEK8, SLIT3, CLDN19, RGS11, APLP2, DECR2, KRT16, PLAC1, PARP14, PLAC8, MNS1, FNDC1, BUB1B, TSPAN32, FLT3LG, NOG, POLE2, CRYL1, ATG16L2, NES, SOD3, SPACA6, MEIOB, NOL4L, LOX, EEIG2, GFRA2, ELOVL6, GALNT18, RRAS, SPATA24, RELL2, GJB4, TLR1, NID2, VEGFD, LMO7, GSN, AOC3, P4HA2, PLAU, S100A11, EHF, CCDC80, CENPM, MAP7D1, MMAB, TVP23A, ADAMTS12, OLFML3, CAPG, AFF3, NCKAP5, IL2RB, CCL5, SEPTIN11, H2BC6, EFEMP2, ZBTB4, FADS3, MXD3, DHX58, ATP2B4, ZFP57, NUSAP1, TNNI3, MT-ND6, EFNA5, DEPP1, PLAAT3, HEXIM2, DBT, CLMN, STON2, NIBAN1, CKAP2, BMAL1, BCORL1, COL8A1, SH3KBP1, TNR, CFAP119, CCN1, GNAI2, ANXA6, CLEC11A, HPF1, NRBP2, CALML4, RIPPLY1, SEMA4G, STXBP3, DAAM2, PCDH18, THRA, INAVA, CEP55, SEMA6D, LY6D, TOP2A, TUBB6, C8G, NHS, CENPC, IZUMO4, COL2A1, FLRT2, ABI3BP, DCLK1, TUBA1A, GJA5, HIPK4, CDH17, NXPH4, EMP1, ATOH8, FN1, TRAPPC1, EGLN3, ANKRD34A, H3C14, MICALL2, SAA2, NSDHL, CKAP5, TAS1R2, CDON, NREP, SLC4A8, PODNL1, PTN, MUSTN1, JAG1, GPRIN3, PTK2B, MXRA8, TPX2, REXO2, CASP14, IGF1, PRKAG3, SNAI1, LGI4, MT-ND1, TOB1, SVEP1, GREM2, NOTCH1, SHCBP1, EFR3B, MARK1, IER2, TRPS1, EGR2, RNF144B, PRCD, KRT15, SUV39H2, COL6A2, CCDC71L, PAPOLB, SERPING1, DUSP5, CEP112, AURKA, FANCB, FGFR2, COL1A2, ARHGEF19, CENPF, MATN4, APOL6, PNP, PTPRF, CDC20, SNED1, SCARA3, PCLAF, CD74, BFSP1, PCOLCE, ALDH6A1, SESN3, ABCB11, GNAS, KLK10, IGF2, PDE1C, CCDC34, ADRA1D, IFI44, XAF1, PCM1, GLI1, MT-ATP6, COL27A1, ZMAT1, RASGRP3, NFATC4, RIN3, HMGN3, HELZ2, COL12A1, GLIPR2, APOD, PLA1A, NCAPD2, RASSF7, PPL, GGN, ROCK1, CCL11, GLIS2, IP6K3, CTBS, RNFT2, AQP5, CUBN, GMPR, TUBB2B, FZD1, MINDY2, CIP2A, PREX2, FILIP1L, ERG28, APBB1, FLOT1, DLD, AP3M2, GSTM2, DCXR, JUN, S100A13, VDR, ECHDC2, ALOX5AP, NR2F2, IRF7, WDPCP, IL34, IL1R1, PGGHG, P2RY6, PROS1, LST1, SAPCD2, HAS2, NAALAD2, SRI, TAGLN2, CDC42EP5, SPARCL1, NLRP2, BRCA2, SPAAR, LIPG, CTNNAL1, ENPP3, PLPP3, CCDC92B, GLS2, TENT5A, RRM2, IRF5, FGF23, DDO, S1PR1, EDN1, ITPK1, ATRX, TM7SF2, RGS8, GJB5, PLEKHA6, EGR3, PPP1R3C, DNAAF3, MOSPD2, CELF5, CRYAB, RIGI, CTSW, PLEKHH2, IKBKE, RUBCNL, HERC6, BCAR3, ENO2, GRIA1, CNGB1, IDI1, MIS18BP1, TCAF2, ANXA9, LTBP2, GRB14, PLOD2, GLRX, TMEM53, HIVEP3, SLC2A6, LTN1, UPP1, MND1, DHRS9, CLCF1, TRIM59, NHERF1, MTERF2, PLXNB3, ISG15, JMJD7, FYB1, ASPA, CCL17, LY6S, SOCS3, DERA, GPC4, GALNT15, CHST3, MAN2A1, CD82, FZD4, POU2AF3, ANKLE1, GATA2, LOXL2, RNASEL, BCL11B, ACOT11, ADGRG6, MAB21L3, CCNH, KYAT3, MT-ND4L, FOS, S100A16, PLK1, HOXA1, DLGAP5, SEMA7A, KLK14, HJURP, RFX2, IRAG1, SOCS2, RAB40B, TCEA3, LGALS3BP, HID1, GAS7, MELK, POLA1, SLFN5, RASL11A, SHANK2, PDE1B, ITPKB, MDGA1, SYT12, SEMA3B, SGCE, RAB6B, NXF3, EBP, COL4A5
